Gene lists read by software from the paper's tables and supplementary files (Rummagene). Names were converted to human gene symbols, whatever the organism studied; row order is not kept.

Genes (15): ZNF750, KIAA0753, RHBG, NEXN, IFT54, FAT1, SRRM3, FBXW7, NSD1, KMT2C, SYNE2, CLTC, ARHGAP21, COG1, CNOT7
Column: mmc2.docx-0-Gene
Caption: by these high-impact alterations were common. The list of these genes is shown in **Supplementary Table 2**  Supplementary Table 2High-Impact Genetic Variants Identified in More Than One Patient

Genes (37): ANPEP, NSD1, COG1, ALDH3B1, RHBG, ADCY4, KMT2C, ACTR3, ALDH4A1, SRRM3, KMT2D, ANO3, ANKHD1-EIF4EBP3, ANKHD1, ANO4, ARHGAP21, ADAM20, ANKLE2, ZNF750, A2M, APEH, NEXN, ACSM2A, ABCA10, ACOXL, AGL, KIAA0753, AK5, CNOT7, SYNE2, ANKRD6, CLTC, RBM43, FAT1, ABCC9, ADAM11, IFT54
Column: mmc1.docx-0-FBXW7
Caption: The list of the implicated genes with high-impact variants is shown in **Supplementary Table 1**  Supplementary Table 1Genes with Relevant High-Impact Genetic Variants According the Prioritization Criteria

Genes (38): CDC37L1, ARID1B, CD177, DNAAF9, CMYA5, CDH7, CFAP70, CFAP157, CFL2, CEP192, CCDC82, CNKSR3, CHD1L, CIT, CACNA1G, ATP6V0E1, ARID1A, BTNL3, BBOF1, ASB10, BOC, BCORL1, ARPC1A, BBS7, CCL5, CCDC121, COBL, CD5, C1orf210, CLCA4, BAIAP2, CCNA1, CHD7, ARID5B, CCDC180, C2CD3, ARHGAP45, C8B
Column: mmc1.docx-0-AQR

Genes (38): FAHD2B, ELF1, CTH, CPN1, DLX4, EXT2, DNPEP, DCHS2, UTP25, CSDC2, FAM227B, DGKI, DST, RIGI, ESYT3, DIAPH2, EPHA5, EPHA2, CREB3L1, DNAH7, DNMT1, EGR4, FAHD1, CYP2R1, DNAH10, CTNNA2, CPNE3, CREB5, RETREG1, FANCL, FGD6, DZIP3, TSLIG3B, DEFB135, DLG5, ETNPPL, CT83, EIF6
Column: mmc1.docx-0-COQ5

Genes (37): LAMB1, LAMB2, GLMN, LARGE1, HIGD1B, MARF1, GPSM2, GALNT7, H2BW2, FITM1, HLCS, GCLC, GCDH, IGSF10, GNPAT, HK3, RTL6, VIRMA, GALNT5, GLS2, GPRC5A, GIMAP4, KPNA3, HIPK3, L2HGDH, HELZ, FUNDC2, KNTC1, GPAT4, FRY, LHPP, FRRS1, IKBKB, KIAA1217, GSDMA, HHAT, GPT
Column: mmc1.docx-0-FGFBP1

Genes (38): NUTM1, MEDAG, MYBPC1, LRP2, MATR3, MYO18B, OR5K1, MKNK1, MPDU1, OIT3, MLPH, NSD2, MYH11, NPAS2, MAP3K1, MTERF3, MPHOSPH8, NPHP1, NDUFV1, NCOA2, MIS18BP1, MAPK3, NEB, NOP2, MRM3, MYL6B, MPP1, NCOR1, MARCHF6, MRPL40, MPO, OR10W1, MARCHF7, MYOF, NOS2, OR1S1, NLRP11, MAP4K4
Column: mmc1.docx-0-LILRA1

Genes (38): PPWD1, RHBDD1, PRKCE, PKD2L1, PLCB4, PRKCD, PIK3R6, PODN, PTEN, PRKAG2, RDH12, PHF3, PTPN14, PLOD3, RBMS3, PRKD1, PDCD5, PUM2, PCDHB14, PRR14, PI4KB, RAD54L2, PDZK1, PREX2, PEAK1, PGBD1, PROX1, PDIA3, PDE4A, RBPJ, RAB40AL, PHTF1, RARG, RBM48, RLN1, RCC2, RGS22, PROK2
Column: mmc1.docx-0-PA2G4

Genes (38): SULT4A1, RYR3, SYT15, SORBS1, TBX15, TAS2R41, SUN5, SPATA20, SLC40A1, SLC9A7, ST6GALNAC3, SNX32, SGO2, SYK, RYR2, SCAF4, SCFD2, SCNM1, SCGN, SH2D4B, SCIN, TAS2R50, TBC1D31, SLC13A2, SCN3A, SPATA31E1, TAS1R3, SNX29, SYNRG, SMURF1, STAC2, RTN3, SORCS1, RPS6KC1, SEPTIN10, SCUBE2, SHANK1, SNX18
Column: mmc1.docx-0-RPS6KA6

Genes (36): U2AF2, TRIP12, VWA5B1, ZPBP2, TXLNG, ZNF200, UBR4, YKT6, ZNF573, TEX15, ZNF546, ZNF716, TEX11, WASF1, ZFP69B, TTC21A, ZFYVE16, TMEM270, VWDE, ZNF746, TYROBP, ZFYVE26, USH1C, USP12, ZNF615, TRHDE, ZNF577, TMX2, TMIGD1, ZCWPW2, ZZZ3, TEP1, ZP2, TMEM38B, UBR5, UNC80
Column: mmc1.docx-0-TDRD15

Paper: PMC7229291
